Source: Rummagene, which extracts columns of genes from supplementary tables. Genes are given as human symbols even where the study used another organism, and not in the table's order.

Genes (1343): A4GALT A4GNT AARSD1 ABHD13 ACAT2 ACSBG1 ACSBG2 ACTR5 ACTR8 ACYP2 ADAT1 ADCK5 ADCY3 ADRB1 ADRB2 ADRB3 AEBP2 AFF1 AFF2 AFF3 AFF4 AIMP2 ALAD ALAS1 ALAS2 ALG13 ALPG ALPI ALPL ALPP AMHR2 AMN ANAPC4 ANAPC5 ANGPTL3 ANGPTL4 ANKRD11 ANKRD12 ANKRD16 ANKRD46 ANKRD54 ANKRD6 ANKRD63 ANKS4B ANO10 APLF APOB APOD ARGLU1 ARHGEF10 ARHGEF10L ARHGEF3 ARL14EP ARL14EPL ARL16 ARL6IP1 ARL6IP4 ARMC2 ARMC3 ARMC6 ARMC7 ARPC4-TTLL3 ARSK ASAH2 ASAH2B ASCC2 ASRGL1 ASXL1 ASXL2 ASXL3 ASZ1 ATF7IP ATF7IP2 ATG14 ATP5PD ATP5PF ATP6AP1 ATP6AP2 ATPAF1 BACH1 BACH2 BAG3 BAG4 BAG5 BAG6 BAHCC1 BAHD1 BAIAP2 BAIAP2L1 BAIAP2L2 BANK1 BCDIN3D BEGAIN BHLHA15 BICDL1 BICDL2 BIRC2 BIRC3 BIRC7 BLMH BLVRB BMPR2 BMX BOD1 BOD1L1 BOD1L2 BOK BRI3 BRMS1 BRS3 BSCL2 BTBD19 BTD BTK BZW1 BZW2 C12orf57 C19orf12 C22orf23 C2CD3 C2orf15 C2orf42 C3orf38 C5orf22 C8orf33 C9orf85 CALB1 CALB2 CALCR CALCRL CAPNS1 CAPNS2 CARHSP1 CASD1 CASP10 CASP3 CASP6 CASP7 CASP8 CASZ1 CBFA2T2 CBFA2T3 CBLL1 CBLL2 CCDC13 CCDC146 CCDC170 CCDC191 CCDC28A CCDC28B CCDC39 CCDC40 CCDC43 CCDC63 CCN1 CCN2 CCN4 CCN5 CCN6 CCNG1 CCNG2 CCNI CCNI2 CCS CD68 CDAN1 CDC42SE1 CDC42SE2 CDIN1 CDK2 CDK3 CDKN2AIP CDR2 CDR2L CELA1 CELA2A CELA2B CELA3A CELA3B CEP131 CEP135 CEP162 CEP164 CEP250 CEP78 CFAP157 CFAP161 CFAP206 CFAP298 CFAP299 CFAP43 CFAP44 CFAP45 CFAP52 CFAP57 CFAP58 CFAP61 CFAP91 CHADL CHST1 CHST10 CHST14 CHST2 CHST3 CHST4 CHST5 CHST6 CHST7 CHST8 CHST9 CHTF8 CIBAR1 CIBAR2 CIMAP1A CIMAP1B CIMAP1C CIMIP2B CIT CLOCK CLSPN CLVS1 CLVS2 CLXN CMAS CNOT10 COG1 COG7 COMMD10 COMMD2 COMMD4 COMP COPS8 COPS9 COQ9 COX16 COX20 COX7C COXFA4 COXFA4L2 CPAP CPOX CREBL2 CREBRF CREG1 CREG2 CRHBP CROCC CRYM CSDC2 CSDE1 CSGALNACT1 CSGALNACT2 CTAGE1 CTAGE15 CTAGE4 CTAGE6 CTAGE8 CTAGE9 CTRB1 CTRB2 CTRC CTRL CUEDC2 CYB5D1 CYB5R5 CYP26A1 CYP26B1 CYP26C1 CYP46A1 DAP DAXX DAZAP1 DCAF10 DCAF12 DCAF12L1 DCAF12L2 DCAF15 DCAF8 DCAF8L1 DCAF8L2 DCK DCUN1D3 DCUN1D4 DCUN1D5 DDIT4 DDIT4L DDX31 DEAF1 DFFB DGUOK DHDH DHRS11 DHRSX DHX36 DHX57 DIDO1 DLGAP5 DNAAF11 DNAAF2 DNAAF3 DNAAF5 DNAAF6 DNAH10 DNAH11 DNAH17 DNAH3 DNAH5 DNAH6 DNAH7 DNAH8 DNAH9 DNAI1 DNAI2 DNAI3 DNAI4 DNAJB13 DNAJC22 DNAJC28 DNAJC7 DNAL1 DOK1 DOK2 DOK3 DOK4 DOK5 DOK6 DPCD DPEP1 DPEP2 DPEP3 DPM3 DRC1 DRC11 DRC11L DRC2 DRC4 DRC5 DRC7 DSCAM DSCAML1 DTWD2 DUSP10 ECI1 EDC3 EDNRA EDNRB EGFL7 EGFL8 EHBP1 EHBP1L1 EIF3J EIF4B EIF4EBP1 EIF4EBP2 EIF4EBP3 ELL ELL2 ELL3 ELOVL1 ELOVL4 ELOVL7 EME1 EME2 ENKD1 ENKUR ENOX1 ENOX2 ENY2 EPB41L4A ERP29 ESCO1 ESCO2 ESRRA ESRRB ESRRG ETV6 ETV7 EWSR1 FAM13A FAM13B FAM13C FAM162A FAM162B FAM185A FAM20B FAM32A FANCI FANCL FASTKD1 FASTKD4 FBF1 FBXL14 FBXL16 FBXL4 FBXL6 FBXL7 FBXO33 FCHSD1 FCHSD2 FCN1 FCN2 FCN3 FERD3L FGA FGF1 FGF2 FIBCD1 FIBP FJX1 FKBP15 FKRP FLOT1 FLOT2 FOCAD FOS FOSB FOSL1 FOSL2 FOXC1 FOXC2 FOXL1 FSCN1 FSCN2 FSCN3 FST FSTL3 FUS FUZ FYRD1 GABPB1 GABPB2 GATA4 GATA5 GATA6 GATAD1 GBX1 GBX2 GCA GCM1 GCM2 GDA GDAP1 GDAP1L1 GGCX GGH GGNBP2 GIGYF1 GIGYF2 GLE1 GLIS1 GLIS2 GLIS3 GLMN GLYR1 GNB1L GNL1 GNMT GNPTAB GNS GOLGA1 GOLGA4 GORAB GPATCH4 GPR119 GPR155 GPR156 GPR37 GPR37L1 GPR84 GPS2 GRPR GSAP GSTCD GSTT2 GSTT2B GSX1 GSX2 GUCD1 GXYLT1 GXYLT2 H3C15 HAPSTR1 HARBI1 HCN1 HCN2 HCN3 HCN4 HEATR6 HEMK1 HES1 HES2 HES4 HIGD1A HIGD1B HIGD1C HIGD2A HIGD2B HLX HMBS HMGXB4 HOMER1 HOMER2 HOMER3 HOXA2 HOXB2 HPCA HPCAL1 HPGD HPS1 HPS4 HPS5 HTT IBTK ID1 ID2 ID3 ID4 IDS IDUA ING1 ING2 INHBA INHBB INHBC INHBE INO80 INO80B INO80C INPP1 INPP5J INPP5K INTS10 INTS12 INTS15 INTS5 INTS8 INTU IPO11 IPO13 IPO4 IPO9 IQUB IRF9 ITK JAK1 JAK2 JAK3 JARID2 KANSL1 KANSL1L KATNAL2 KBTBD11 KBTBD13 KCNAB1 KCNAB2 KCNAB3 KCNH3 KCNH4 KCNH8 KCNK10 KCNK16 KCNK17 KCNK2 KCNK4 KCNK5 KCTD9 KEAP1 KIAA0825 KIF14 KIF20A KIF20B KIFBP KLF12 KLF3 KLF6 KLF7 KLF8 KLHDC4 KLHDC7A KLHDC7B KLHL13 KLHL14 KLHL15 KLHL17 KLHL22 KLHL26 KLHL31 KLHL32 KLHL33 KLHL34 KLHL36 KLHL42 KLHL9 KMT2A KMT2B KPNA1 KPNA5 KPNA6 L3MBTL1 L3MBTL3 L3MBTL4 LALBA LAMP1 LAMP2 LAMP3 LAMTOR1 LAMTOR3 LARP6 LARP7 LBX1 LCA5 LCA5L LHFPL2 LIN37 LIPC LIPG LIPH LIPI LIX1 LIX1L LMO4 LONRF1 LONRF2 LONRF3 LOX LOXL1 LOXL2 LOXL3 LOXL4 LPL LRG1 LRRC10 LRRC10B LRRC34 LRRC46 LRRC56 LRRC74A LRRC74B LTAP1 LYPLAL1 LYRM2 LYRM7 LYSMD1 LYSMD2 LYZ LYZL1 LYZL2 LYZL4 LYZL6 LZTR1 MAD1L1 MAD2L2 MARCO MARF1 MARVELD2 MASTL MBD5 MBD6 MCC MCMBP MCPH1 MED1 MED16 MED24 MED25 MED26 MED28 MED29 MED30 MED9 MEIOB MELTF MEN1 METTL14 METTL15 METTL22 METTL3 MFAP4 MFSD1 MGAT3 MGAT4A MGAT4B MGAT4C MGAT4D MGST1 MIA2 MIA3 MIB2 MIDN MIEN1 MIMS2 MINDY3 MINPP1 MKS1 MLLT1 MLLT3 MMS22L MNT MNX1 MOB1A MOB1B MORN1 MORN3 MORN4 MOSMO MOXD1 MPHOSPH6 MPND MPV17L MRGBP MRPL10 MRPL20 MRPL27 MRPL30 MRPL37 MRPL41 MRPL54 MRPS15 MRPS17 MRPS30 MSC MSL2 MSL3 MSR1 MSTO1 MTF1 MTF2 MTFMT MTHFSD MTRES1 MUL1 MUSK MYC MYCL MYCN MYD88 MYLIP MYMK MYSM1 NADK NAIP NANOS1 NANOS2 NANOS3 NANP NANS NBN NCALD NCAPG NCAPH NCDN NCKIPSD NDFIP1 NDFIP2 NDUFA11 NDUFA7 NDUFAF4 NEDD1 NELFE NET1 NEURL2 NEURL4 NFAT5 NFATC1 NFATC2 NFATC3 NFATC4 NFE2 NFE2L1 NFE2L2 NFE2L3 NFKB1 NFKB2 NFRKB NFXL1 NHLRC2 NIF3L1 NIN NINJ1 NINJ2 NINL NIT2 NKD1 NKD2 NKRF NKX3-1 NKX3-2 NLRC4 NMBR NOCT NOL4 NOL4L NOP9 NOS1 NOS2 NOS3 NOTUM NPAS2 NRF1 NT5DC1 NTAN1 NUB1 NUDCD3 NUDT6 NUFIP1 NUP133 NUP153 NUP160 NUP188 NUP37 NUP43 NUP58 NUP88 NUS1 OAF OAZ1 OAZ2 OAZ3 OCA2 OCEL1 ODAD1 ODAD2 ODAD3 ODAD4 OPN1LW OPN1MW OPN1MW2 OPN1SW OPN3 OPN4 OPN5 ORC3 ORC6 OTP OTUD4 OVCH1 OXLD1 OXSM PABIR1 PABIR2 PABIR3 PACRG PAIP1 PAK1IP1 PAOX PAQR4 PCIF1 PDCD2L PDCD4 PDCL2 PDCL3 PDE9A PDF PDZD7 PEF1 PET100 PET117 PEX11A PEX11B PEX11G PEX14 PEX16 PFDN1 PGAM1 PGAM2 PGAM4 PGAP6 PGLYRP2 PHC1 PHC2 PHC3 PHETA1 PHETA2 PHF1 PHF19 PHF20 PHF20L1 PHF3 PHLDB1 PHLDB2 PHLDB3 PHOSPHO1 PHOSPHO2 PHRF1 PHTF1 PHTF2 PIK3AP1 PITPNC1 PLA1A PLA2G3 PLAG1 PLAGL1 PLAGL2 PLD6 PLEKHA4 PLEKHA5 PLEKHA6 PLEKHA7 PLEKHM2 PLGRKT PLPP4 PLPP5 PNISR PNLIP PNLIPRP1 PNLIPRP2 PNLIPRP3 POLR3D POMP POMT1 POMT2 POP5 POPDC1 POPDC2 POPDC3 POU6F2 PPARGC1A PPARGC1B PPM1L PPOX PPP1R10 PPRC1 PPT2 PRC1 PRCC PRDM5 PRDM8 PRDX4 PRDX5 PRKAR2A PRKAR2B PRKRA PRMT2 PRMT3 PROCA1 PRORP PRR3 PRRX1 PRRX2 PRSS54 PRSS55 PRUNE1 PSAP PSAPL1 PSMF1 PSMG2 PTAR1 PTGES PTGES3 PTGES3L PTGES3L-AARSD1 PTOV1 PXK PXMP2 QRICH1 RAB11FIP1 RAB11FIP2 RAB11FIP5 RAB9A RAB9B RABAC1 RAI1 RAP1GDS1 RBFA RBM18 RBM45 RCHY1 RECK RELB RET RFFL RFX5 RFX7 RGN RHO RIBC1 RIBC2 RIF1 RLBP1 RLF RNF17 RNF181 RNF220 RNF31 RNF34 RNF41 RPAP2 RPAP3 RPRD2 RREB1 RRH RRP15 RSPH1 RSPH3 RSPH4A RSPH6A RSPH9 RTL5 RUNX1T1 RXFP1 RXFP2 SAAL1 SAMD10 SAMD11 SAMD12 SAMD5 SAMD7 SAMTOR SANBR SAP130 SAPCD2 SCAF1 SCAF11 SCARA5 SCGN SCX SEPTIN4 SERGEF SERHL2 SERPINB1 SERPINB10 SERPINB11 SERPINB12 SERPINB13 SERPINB2 SERPINB3 SERPINB4 SERPINB5 SERPINB6 SERPINB7 SERPINB8 SERPINB9 SERPINC1 SERPINF1 SERPINF2 SERPING1 SERPINH1 SFTPB SGCA SGCB SGCE SGSH SHCBP1 SHCBP1L SHOX SHOX2 SIL1 SKOR2 SLC22A4 SLC22A5 SLC24A3 SLC24A4 SLC24A5 SLC25A14 SLC25A17 SLC25A30 SLC25A34 SLC25A35 SLC26A11 SLC2A11 SLC2A5 SLC2A6 SLC2A7 SLC2A8 SLC2A9 SLC35G1 SLC38A11 SLC66A3 SLC7A14 SMDT1 SMG5 SMG7 SMOX SMPD4 SMS SMUG1 SMURF1 SMYD4 SMYD5 SNX16 SNX20 SNX21 SOBP SOWAHA SOWAHB SOWAHC SOWAHD SOX10 SOX8 SOX9 SPACA3 SPACA5 SPACA5B SPAG7 SPG11 SPIRE1 SPIRE2 SPOCD1 SPRY1 SPRY2 SPRY3 SPRY4 SPSB3 SPTY2D1 SREK1IP1 SRI SRPK3 SRRD SRXN1 SSBP1 ST6GAL1 ST6GAL2 ST6GALNAC3 ST6GALNAC4 ST6GALNAC5 ST6GALNAC6 STAC STAC2 STAC3 STK11IP STX17 SUFU SUGCT SUGP1 SUGP2 SULT1A1 SULT1A2 SULT1A3 SULT1A4 SULT1B1 SULT1C2 SULT1C3 SULT1C4 SULT1E1 SULT2A1 SULT2B1 SULT4A1 SULT6B1 SUMF1 SUMF2 SUPT20H SUPT3H SV2A SV2B SV2C TACC1 TACC2 TACC3 TADA1 TADA2B TADA3 TAF15 TARBP2 TATDN1 TBC1D19 TBC1D31 TBC1D7 TBX19 TBXT TCF15 TCF20 TCF21 TCF23 TCF24 TDRD1 TDRD15 TDRD5 TDRD6 TDRD7 TDRD9 TDRKH TEC TEKT3 TEKT5 TET1 TET2 TET3 TEX10 TEX9 TFAM TGFB1 TGFB2 TGFB3 THBS1 THBS2 THBS3 THBS4 THEM6 THG1L TIMMDC1 TJAP1 TK2 TLCD3A TLCD3B TLR1 TLR10 TLR2 TLR6 TMA16 TMED6 TMEM170A TMEM170B TMEM177 TMEM179 TMEM18 TMEM181 TMEM184C TMEM192 TMEM214 TMEM242 TMEM35A TMEM43 TMEM63A TMEM63B TMEM63C TMEM70 TMEM86A TMEM86B TMEM8B TMTC3 TNC TNN TNR TNRC18 TNRC6A TNRC6B TNRC6C TNXB TP53INP1 TP53INP2 TPGS2 TPR TRAF1 TRAF2 TRAF3 TRAF5 TRIAP1 TRIM45 TRIR TRPS1 TRPT1 TSEN2 TSGA10 TSPAN6 TSPAN7 TTC12 TTI1 TTLL3 TTLL8 TTPA TTPAL TXK TYK2 TYSND1 UBAP2 UBAP2L UBE2E1 UBE2E2 UBE2E3 UBE2S UBE4A UBIAD1 UBL4A UBL4B UBLCP1 UBTD1 UBTD2 UQCR10 UQCRH UQCRHL UROD UROS USF1 USF2 USH1C USH1G USHBP1 USP1 USP10 USP34 USP53 USP54 UST UTP4 UVRAG UXT VGLL2 VGLL3 VIRMA VNN1 VNN2 VPS13B VPS26C WAC WASHC1 WDPCP WDR89 WDR90 WFS1 WHRN WSCD1 WSCD2 WTAP XIAP XRCC3 XTBD1 YLPM1 YOD1 YTHDF1 YTHDF2 YTHDF3 YWHAE ZC3H18 ZCCHC10 ZCCHC7 ZDHHC23 ZFAND4 ZFYVE19 ZFYVE26 ZMYM1 ZMYM2 ZMYM3 ZMYM4 ZMYM5 ZMYM6 ZMYND8 ZNF106 ZNF146 ZNF200 ZNF260 ZNF292 ZNF316 ZNF318 ZNF410 ZNF488 ZNF597 ZNF654 ZNF768 ZNF800 ZNF821 ZNHIT3 ZRSR2 ZZZ3
Column: 427_2015_508_MOESM1_ESM.xlsx-1_389_UNIQUE_HUMAN_GENES-Associated_Gene_Name
Caption: gene IDs were used for the name space for all GO analyses (see Tables **S1**)  (XLSX 319 kb)

Genes (963): A4GALT A4GNT ACYP2 ADAT1 ADCY3 ADRB1 ADRB2 ADRB3 AEBP2 AFF1 AFF2 AFF3 AFF4 AIMP2 AMHR2 AMN ANAPC4 ANAPC5 ANGPTL4 ANKRD16 ANKRD46 ANKRD54 ANKRD6 ANKRD63 ANKS4B ANO10 APLF APOB APOD ARGLU1 ARHGEF10 ARHGEF10L ARL14EP ARL16 ARL6IP1 ARL6IP4 ARMC2 ARMC3 ARMC6 ARMC7 ARSK ASCC2 ASRGL1 ASXL1 ASXL2 ASXL3 ASZ1 ATF7IP ATF7IP2 ATG14 ATP6AP1 ATP6AP2 BACH1 BACH2 BAG3 BAG4 BAG5 BAG6 BAHCC1 BAHD1 BAIAP2 BAIAP2L1 BAIAP2L2 BANK1 BCDIN3D BHLHA15 BICDL1 BICDL2 BIRC2 BIRC3 BIRC7 BLVRB BMPR2 BMX BOD1L1 BOK BRI3 BRS3 BSCL2 BTBD19 BTD BTK BZW1 BZW2 C19orf12 C22orf23 C2CD3 C2orf42 C3orf38 C5orf22 C8orf33 C9orf85 CALB1 CALB2 CALCR CALCRL CASD1 CASP6 CASP7 CASP8 CASZ1 CBFA2T2 CBFA2T3 CBLL1 CCDC13 CCDC146 CCDC170 CCDC191 CCDC28A CCDC28B CCDC39 CCDC40 CCDC43 CCDC63 CCN1 CCN2 CCN4 CCN5 CCN6 CCNG1 CCNG2 CCNI CD68 CDAN1 CDC42SE1 CDC42SE2 CDIN1 CDKN2AIP CDR2 CDR2L CELA1 CEP131 CEP135 CEP162 CEP164 CEP250 CEP78 CFAP157 CFAP161 CFAP299 CFAP43 CFAP44 CFAP45 CFAP52 CFAP57 CFAP91 CHADL CHST1 CHST10 CHST14 CHST2 CHST3 CHST4 CHST7 CHST8 CHST9 CIBAR1 CIBAR2 CIMAP1A CIMAP1B CIMAP1C CIMIP2B CLOCK CLVS1 CLVS2 CLXN CMAS CNOT10 COG1 COG7 COMMD10 COMMD2 COMMD4 COMP COPS8 COPS9 COX16 COX20 COXFA4 COXFA4L2 CPAP CREBL2 CREBRF CREG1 CREG2 CRHBP CROCC CRYM CSDC2 CSDE1 CSGALNACT1 CSGALNACT2 CTRC CTRL CUEDC2 DAP DAXX DCAF10 DCAF12 DCAF15 DCK DDIT4 DDIT4L DEAF1 DFFB DGUOK DHDH DIDO1 DLGAP5 DNAAF11 DNAAF2 DNAAF5 DNAH11 DNAH17 DNAH6 DNAH8 DNAH9 DNAI1 DNAI2 DNAI3 DNAI4 DNAJC22 DNAJC28 DNAL1 DOK1 DOK2 DOK3 DOK4 DOK5 DOK6 DPCD DPEP1 DPEP2 DPEP3 DPM3 DRC1 DRC2 DRC4 DRC5 DRC7 DSCAM DSCAML1 DTWD2 DUSP10 ECI1 EDC3 EDNRA EDNRB EGFL7 EGFL8 EHBP1 EHBP1L1 EIF4B EIF4EBP1 EIF4EBP2 EIF4EBP3 ELL ELL2 ELL3 EME1 EME2 ENKD1 ENKUR ENOX1 ENOX2 ENY2 EPB41L4A ESCO1 ESCO2 ESRRA ESRRB ESRRG ETV6 EWSR1 FAM13A FAM13B FAM13C FAM185A FAM20B FANCI FANCL FASTKD1 FASTKD4 FBF1 FBXL6 FBXO33 FCHSD1 FCHSD2 FERD3L FGA FGF1 FGF2 FIBP FJX1 FKRP FLOT1 FLOT2 FOCAD FOS FOSB FOSL1 FOSL2 FOXC1 FOXC2 FOXL1 FSCN2 FSCN3 FST FSTL3 FUS FUZ GABPB2 GATAD1 GBX1 GBX2 GCM1 GCM2 GDAP1 GDAP1L1 GGCX GGH GGNBP2 GIGYF1 GIGYF2 GLIS1 GLIS2 GLIS3 GLMN GLYR1 GNB1L GNPTAB GOLGA1 GOLGA4 GORAB GPATCH4 GPR119 GPR155 GPR156 GPR37 GPR37L1 GPR84 GRPR GSAP GSTCD GSX1 GSX2 GUCD1 GXYLT1 GXYLT2 HAPSTR1 HARBI1 HCN1 HCN2 HCN3 HCN4 HEATR6 HES1 HES2 HIGD1A HIGD1B HIGD1C HLX HMGXB4 HOMER1 HOMER2 HOMER3 HOXB2 HPS1 HPS4 HPS5 HTT IBTK ID1 ID2 ID3 ID4 IDUA INHBA INHBB INHBC INHBE INPP1 INTS10 INTS12 INTS15 INTS5 INTS8 INTU IQUB ITK JAK1 JAK2 JAK3 KANSL1 KANSL1L KBTBD11 KCNH3 KCNH4 KCNH8 KCNK10 KCNK16 KCNK2 KCNK4 KCNK5 KCTD9 KEAP1 KIF20A KIF20B KIFBP KLHDC7A KLHDC7B KLHL13 KLHL14 KLHL15 KLHL17 KLHL22 KLHL26 KLHL31 KLHL32 KLHL33 KLHL34 KLHL36 KLHL42 KLHL9 L3MBTL1 L3MBTL3 L3MBTL4 LALBA LAMP1 LAMP2 LAMP3 LAMTOR1 LARP6 LBX1 LCA5 LCA5L LHFPL2 LIN37 LIPC LIPG LIPI LIX1 LIX1L LMO4 LONRF1 LONRF2 LONRF3 LOX LOXL1 LOXL2 LOXL3 LOXL4 LPL LRG1 LRRC10B LRRC34 LRRC46 LRRC56 LRRC74A LRRC74B LYRM2 LYSMD2 LYZL4 LYZL6 MAD1L1 MAD2L2 MARCO MARVELD2 MBD5 MBD6 MCC MCMBP MCPH1 MED1 MED16 MED24 MED25 MED28 MED30 MED9 MEIOB MELTF MEN1 METTL15 METTL22 MFSD1 MGAT3 MGAT4A MGAT4B MGAT4C MGAT4D MGST1 MIA2 MIA3 MIB2 MIDN MIMS2 MINDY3 MKS1 MLLT1 MLLT3 MMS22L MNT MNX1 MORN1 MORN3 MORN4 MOSMO MOXD1 MPND MRPL10 MRPL20 MRPL37 MRPL54 MRPS15 MRPS30 MSC MSL2 MSR1 MSTO1 MTHFSD MTRES1 MUL1 MUSK MYC MYCL MYCN MYD88 MYLIP MYSM1 NANOS1 NANOS2 NANOS3 NANS NBN NCDN NCKIPSD NDFIP1 NDFIP2 NEDD1 NELFE NEURL2 NFAT5 NFATC1 NFATC2 NFATC3 NFATC4 NFE2 NFE2L1 NFE2L2 NFE2L3 NFKB1 NFRKB NHLRC2 NINJ1 NINJ2 NINL NKD1 NKD2 NKX3-1 NKX3-2 NLRC4 NMBR NOL4 NOL4L NOTUM NPAS2 NRF1 NT5DC1 NTAN1 NUB1 NUDCD3 NUDT6 NUFIP1 NUP133 NUP153 NUP160 NUP37 NUP43 NUP58 NUP88 OAF OAZ2 OAZ3 OCA2 OCEL1 ODAD1 ODAD2 ODAD3 ODAD4 OPN1SW OPN3 OPN4 OPN5 ORC3 ORC6 OTP OTUD4 OXLD1 PABIR1 PABIR3 PACRG PAOX PCIF1 PDCD4 PDE9A PDF PDZD7 PET100 PET117 PEX11A PEX11B PEX11G PEX16 PFDN1 PGAP6 PGLYRP2 PHC1 PHC2 PHC3 PHETA1 PHETA2 PHF1 PHF19 PHF20 PHF3 PHLDB1 PHLDB2 PHLDB3 PHOSPHO1 PHOSPHO2 PHRF1 PHTF1 PHTF2 PIK3AP1 PITPNC1 PLA1A PLA2G3 PLAG1 PLAGL1 PLAGL2 PLD6 PLEKHA4 PLEKHA5 PLEKHA6 PLEKHA7 PLEKHM2 PLGRKT PNISR PNLIP PNLIPRP1 PNLIPRP2 POLR3D POPDC2 POPDC3 POU6F2 PPARGC1A PPARGC1B PPP1R10 PPRC1 PPT2 PRCC PRDM5 PRDM8 PRKRA PROCA1 PRR3 PRRX1 PRRX2 PRSS54 PRSS55 PSAP PSAPL1 PSMF1 PSMG2 PTAR1 PTGES PTOV1 PXK QRICH1 RAB11FIP1 RAB11FIP2 RAB11FIP5 RABAC1 RAI1 RAP1GDS1 RBFA RBM18 RBM45 RCHY1 RECK RELB RET RFFL RFX5 RFX7 RGN RHO RIBC1 RIBC2 RIF1 RLBP1 RLF RNF17 RNF181 RNF220 RNF34 RNF41 RPAP2 RREB1 RRH RRP15 RSPH1 RSPH6A RSPH9 RTL5 RUNX1T1 RXFP1 RXFP2 SAAL1 SAMD10 SAMD11 SAMD12 SAMD5 SAMD7 SAMTOR SANBR SAP130 SAPCD2 SCAF1 SCAF11 SCARA5 SCGN SCX SERHL2 SERPINB11 SERPINB12 SERPINB13 SERPINB2 SERPINB5 SERPINB7 SERPINB8 SERPINC1 SERPINF1 SERPINF2 SERPING1 SERPINH1 SFTPB SGCA SGCB SGCE SGSH SHCBP1 SHCBP1L SHOX2 SIL1 SKOR2 SLC22A4 SLC24A3 SLC24A4 SLC24A5 SLC66A3 SLC7A14 SMDT1 SMG5 SMG7 SMOX SMPD4 SMUG1 SMYD4 SMYD5 SNX16 SNX20 SNX21 SOBP SOWAHB SOWAHC SOWAHD SOX10 SOX8 SOX9 SPACA3 SPAG7 SPG11 SPIRE1 SPIRE2 SPRY1 SPRY2 SPRY3 SPRY4 SPSB3 SPTY2D1 SREK1IP1 SRRD SSBP1 ST6GAL1 ST6GAL2 ST6GALNAC3 ST6GALNAC4 ST6GALNAC5 ST6GALNAC6 STAC STAC2 STAC3 STK11IP STX17 SUFU SUGCT SUGP1 SUGP2 SULT1B1 SULT1E1 SULT2B1 SULT4A1 SULT6B1 SUMF1 SUMF2 SV2A SV2C TACC1 TACC2 TACC3 TADA1 TADA3 TARBP2 TBC1D19 TBC1D31 TBC1D7 TBX19 TBXT TCF15 TCF21 TCF23 TDRD1 TDRD5 TDRD6 TDRD7 TDRKH TEC TEKT3 TEKT5 TET1 TET2 TET3 TEX10 TEX9 TFAM TGFB1 TGFB2 TGFB3 THBS1 THBS2 THBS3 THBS4 THEM6 TIMMDC1 TJAP1 TK2 TLCD3A TLCD3B TLR2 TMA16 TMEM170B TMEM177 TMEM179 TMEM18 TMEM181 TMEM192 TMEM214 TMEM242 TMEM35A TMEM43 TMEM63A TMEM63B TMEM63C TMEM70 TMEM86A TMEM86B TMEM8B TMTC3 TNC TNN TNR TNRC18 TNRC6A TNRC6B TNRC6C TNXB TP53INP1 TP53INP2 TPGS2 TPR TRAF1 TRAF2 TRAF3 TRAF5 TRIM45 TRIR TSGA10 TSPAN6 TTLL8 TTPA TTPAL TXK TYK2 TYSND1 UBAP2 UBAP2L UBIAD1 UBL4A UBLCP1 UBTD1 UBTD2 UQCR10 USF1 USF2 USH1C USH1G USHBP1 USP53 USP54 UST UVRAG UXT VGLL2 VGLL3 VIRMA VNN1 VPS26C WAC WDPCP WDR90 WFS1 WHRN WSCD1 WSCD2 WTAP XTBD1 YLPM1 ZC3H18 ZFAND4 ZFYVE19 ZFYVE26 ZMYM1 ZMYM2 ZMYM3 ZMYM4 ZMYM5 ZMYM6 ZMYND8 ZNF146 ZNF292 ZNF316 ZNF318 ZNF410 ZNF488 ZNF597 ZNF654 ZNF768 ZNF800 ZNF821 ZNHIT3 ZZZ3
Column: 427_2015_508_MOESM3_ESM.xlsx-971_3-WAY_MAMMALIAN_ORTHOLOGS-Associated_Gene_Name
Caption: IDs were used for the name space for all GO analyses (see Tables S1, **S2**)  (XLSX 188 kb)

Genes (1124): A4GALT A4GNT ACYP2 ADAT1 ADCY3 ADRB1 ADRB2 ADRB3 AEBP2 AFF1 AFF2 AFF3 AFF4 AIMP2 AMHR2 AMN ANAPC4 ANAPC5 ANGPTL3 ANGPTL4 ANKRD16 ANKRD46 ANKRD54 ANKRD6 ANKRD63 ANKS4B ANO10 APLF APOB APOD ARGLU1 ARHGEF10 ARHGEF10L ARL14EP ARL14EPL ARL16 ARL6IP1 ARL6IP4 ARMC2 ARMC3 ARMC6 ARMC7 ARPC4-TTLL3 ARSK ASAH2 ASAH2B ASCC2 ASRGL1 ASXL1 ASXL2 ASXL3 ASZ1 ATF7IP ATF7IP2 ATG14 ATP5PD ATP5PF ATP6AP1 ATP6AP2 B4GAT1 BACH1 BACH2 BAG3 BAG4 BAG5 BAG6 BAHCC1 BAHD1 BAIAP2 BAIAP2L1 BAIAP2L2 BANK1 BCDIN3D BEGAIN BHLHA15 BICDL1 BICDL2 BIRC2 BIRC3 BIRC7 BLVRB BMPR2 BMX BOD1 BOD1L1 BOD1L2 BOK BRI3 BRMS1 BRS3 BSCL2 BTBD19 BTD BTK BZW1 BZW2 C12orf57 C19orf12 C22orf23 C2CD3 C2orf42 C3orf38 C5orf22 C8orf33 C9orf85 CALB1 CALB2 CALCR CALCRL CARHSP1 CASD1 CASP3 CASP6 CASP7 CASP8 CASZ1 CBFA2T2 CBFA2T3 CBLL1 CCDC13 CCDC146 CCDC170 CCDC191 CCDC28A CCDC28B CCDC40 CCDC43 CCDC63 CCN1 CCN2 CCN3 CCN4 CCN5 CCN6 CCNG1 CCNG2 CCNI CD68 CDAN1 CDC42SE1 CDC42SE2 CDIN1 CDKN2AIP CDR2 CDR2L CELA1 CELA2A CELA2B CELA3A CELA3B CEP131 CEP135 CEP162 CEP164 CEP250 CEP78 CFAP157 CFAP161 CFAP206 CFAP298-TCP10L CFAP299 CFAP43 CFAP44 CFAP45 CFAP52 CFAP57 CFAP58 CFAP61 CFAP91 CHADL CHST1 CHST10 CHST14 CHST2 CHST3 CHST4 CHST5 CHST6 CHST7 CHST8 CHST9 CHTF8 CIBAR1 CIBAR2 CIMAP1A CIMAP1B CIMAP1C CIMIP2B CLOCK CLSPN CLVS1 CLVS2 CLXN CMAS CNOT10 COG1 COG7 COMMD10 COMMD2 COMMD4 COMP COPS8 COPS9 COX16 COX20 COX7C COXFA4 COXFA4L2 CPAP CREBL2 CREBRF CREG1 CREG2 CRHBP CROCC CROCC2 CRYM CSDC2 CSDE1 CSGALNACT1 CSGALNACT2 CTAGE1 CTAGE15 CTAGE6 CTAGE9 CTRB1 CTRB2 CTRC CTRL CUEDC2 CYB5D1 DAP DAXX DCAF10 DCAF12 DCAF12L1 DCAF12L2 DCAF15 DCAF8 DCAF8L1 DCAF8L2 DCK DDIT4 DDIT4L DEAF1 DFFB DGUOK DHDH DIDO1 DLGAP5 DNAAF11 DNAAF2 DNAAF3 DNAAF5 DNAAF6 DNAH10 DNAH11 DNAH17 DNAH3 DNAH5 DNAH6 DNAH7 DNAH8 DNAH9 DNAI1 DNAI2 DNAI3 DNAI4 DNAJC22 DNAJC28 DNAL1 DOK1 DOK2 DOK3 DOK4 DOK5 DOK6 DPCD DPEP1 DPEP2 DPEP3 DPM3 DRC1 DRC2 DRC4 DRC5 DRC7 DSCAM DSCAML1 DTWD2 DUSP10 ECI1 EDC3 EDNRA EDNRB EGFL7 EGFL8 EHBP1 EHBP1L1 EIF3J EIF4B EIF4EBP1 EIF4EBP2 EIF4EBP3 ELL ELL2 ELL3 EME1 EME2 ENKD1 ENKUR ENOX1 ENOX2 ENY2 EPB41L4A ERP29 ESCO1 ESCO2 ESRRA ESRRB ESRRG ETV6 EWSR1 FAM13A FAM13B FAM13C FAM162A FAM162B FAM185A FAM20B FAM32A FANCI FANCL FASTKD1 FASTKD4 FBF1 FBXL6 FBXO33 FCHSD1 FCHSD2 FCN1 FCN2 FERD3L FGA FGF1 FGF2 FIBCD1 FIBP FJX1 FKRP FLOT1 FLOT2 FOCAD FOS FOSB FOSL1 FOSL2 FOXC1 FOXC2 FOXL1 FSCN1 FSCN2 FSCN3 FST FSTL3 FUS FUZ FYRD1 GABPB1 GABPB2 GATAD1 GBX1 GBX2 GCM1 GCM2 GDAP1 GDAP1L1 GGCX GGH GGNBP2 GIGYF1 GIGYF2 GLIS1 GLIS2 GLIS3 GLMN GLYR1 GNB1L GNMT GNPTAB GNS GOLGA1 GOLGA4 GORAB GPATCH4 GPR119 GPR155 GPR156 GPR37 GPR37L1 GPR84 GRPR GSAP GSTCD GSTT2 GSTT2B GSX1 GSX2 GUCD1 GXYLT1 GXYLT2 H3C15 HAPSTR1 HARBI1 HCN1 HCN2 HCN3 HCN4 HEATR6 HES1 HES2 HIGD1A HIGD1B HIGD1C HIGD2A HIGD2B HLX HMGXB4 HOMER1 HOMER2 HOMER3 HOXA2 HOXB2 HPS1 HPS4 HPS5 HTT IBTK ID1 ID2 ID3 ID4 IDS IDUA INHBA INHBB INHBC INHBE INO80B INPP1 INTS10 INTS12 INTS15 INTS5 INTS8 INTU IQUB ITK JAK1 JAK2 JAK3 KANSL1 KANSL1L KAT14 KBTBD11 KBTBD13 KCNH3 KCNH4 KCNH8 KCNK10 KCNK16 KCNK2 KCNK4 KCNK5 KCTD9 KEAP1 KIAA0825 KIF20A KIF20B KIFBP KLHDC7A KLHDC7B KLHL13 KLHL14 KLHL15 KLHL17 KLHL22 KLHL26 KLHL31 KLHL32 KLHL33 KLHL34 KLHL36 KLHL42 KLHL9 L3MBTL1 L3MBTL3 L3MBTL4 LALBA LAMP1 LAMP2 LAMP3 LAMTOR1 LAMTOR3 LARP6 LARP7 LBX1 LCA5 LCA5L LHFPL2 LIN37 LIPC LIPG LIPH LIPI LIX1 LIX1L LMO4 LONRF1 LONRF2 LONRF3 LOX LOXL1 LOXL2 LOXL3 LOXL4 LPL LRG1 LRRC10 LRRC10B LRRC34 LRRC46 LRRC56 LRRC74A LRRC74B LTAP1 LYRM2 LYRM7 LYSMD1 LYSMD2 LYZ LYZL1 LYZL2 LYZL4 LYZL6 MAD1L1 MAD2L2 MAIP1 MARCHF5 MARCO MARF1 MARVELD2 MBD5 MBD6 MCC MCMBP MCPH1 MED1 MED16 MED24 MED25 MED26 MED28 MED29 MED30 MED9 MEIOB MELTF MEN1 METTL15 METTL22 MFAP4 MFSD1 MGAT3 MGAT4A MGAT4B MGAT4C MGAT4D MGST1 MIA2 MIA3 MIB2 MIDN MIEN1 MIMS2 MINDY3 MINPP1 MKS1 MLLT1 MLLT3 MMS22L MNT MNX1 MORN1 MORN3 MORN4 MOSMO MOXD1 MPHOSPH6 MPND MPV17L MRGBP MRPL10 MRPL20 MRPL30 MRPL37 MRPL41 MRPL54 MRPS15 MRPS17 MRPS30 MSC MSL2 MSL3 MSR1 MSTO1 MTF1 MTF2 MTHFSD MTRES1 MUL1 MUSK MYC MYCL MYCN MYD88 MYLIP MYMK MYSM1 NAIP NANOS1 NANOS2 NANOS3 NANP NANS NBN NCDN NCKIPSD NDFIP1 NDFIP2 NDUFA11 NDUFA7 NDUFAF4 NEDD1 NELFE NEURL2 NEURL4 NFAT5 NFATC1 NFATC2 NFATC3 NFATC4 NFE2 NFE2L1 NFE2L2 NFE2L3 NFKB1 NFKB2 NFRKB NHLRC2 NIN NINJ1 NINJ2 NINL NKD1 NKD2 NKRF NKX3-1 NKX3-2 NLRC4 NMBR NOL4 NOL4L NOTUM NPAS2 NRF1 NT5DC1 NTAN1 NUB1 NUDCD3 NUDT6 NUFIP1 NUP133 NUP153 NUP160 NUP188 NUP37 NUP43 NUP58 NUP88 OAF OAZ1 OAZ2 OAZ3 OCA2 OCEL1 ODAD1 ODAD2 ODAD3 ODAD4 OPN1LW OPN1MW OPN1MW2 OPN1MW3 OPN1SW OPN3 OPN4 OPN5 ORC3 ORC6 OTP OTUD4 OXLD1 PABIR1 PABIR2 PABIR3 PACRG PAIP1 PAOX PCIF1 PDCD2L PDCD4 PDE9A PDF PDZD7 PET100 PET117 PEX11A PEX11B PEX11G PEX16 PFDN1 PGAP6 PGLYRP2 PHC1 PHC2 PHC3 PHETA1 PHETA2 PHF1 PHF19 PHF20 PHF20L1 PHF3 PHLDB1 PHLDB2 PHLDB3 PHOSPHO1 PHOSPHO2 PHRF1 PHTF1 PHTF2 PIK3AP1 PITPNC1 PLA1A PLA2G3 PLAG1 PLAGL1 PLAGL2 PLD6 PLEKHA4 PLEKHA5 PLEKHA6 PLEKHA7 PLEKHM2 PLGRKT PNISR PNLIP PNLIPRP1 PNLIPRP2 POLR3D POMP POP5 POPDC1 POPDC2 POPDC3 POU6F2 PPARGC1A PPARGC1B PPP1R10 PPRC1 PPT2 PRC1 PRCC PRDM5 PRDM8 PRKRA PROCA1 PRORP PRR3 PRRX1 PRRX2 PRSS54 PRSS55 PSAP PSAPL1 PSMF1 PSMG2 PTAR1 PTGES PTOV1 PXK QRICH1 RAB11FIP1 RAB11FIP2 RAB11FIP5 RABAC1 RAI1 RAP1GDS1 RBFA RBM18 RBM45 RCHY1 RECK RELB RET RFFL RFX5 RFX7 RGN RHO RIBC1 RIBC2 RIF1 RLBP1 RLF RNF17 RNF181 RNF220 RNF31 RNF34 RNF41 RPAP2 RREB1 RRH RRP15 RSPH1 RSPH3 RSPH4A RSPH6A RSPH9 RUNX1T1 RXFP1 RXFP2 SAAL1 SAMD10 SAMD11 SAMD12 SAMD5 SAMD7 SAMTOR SANBR SAP130 SAPCD2 SCAF1 SCAF11 SCARA5 SCGN SCX SERHL2 SERPINB1 SERPINB10 SERPINB11 SERPINB12 SERPINB13 SERPINB2 SERPINB3 SERPINB4 SERPINB5 SERPINB6 SERPINB7 SERPINB8 SERPINB9 SERPINC1 SERPINF1 SERPINF2 SERPING1 SERPINH1 SFTPB SGCA SGCB SGCE SGSH SHCBP1 SHCBP1L SHOX2 SIL1 SKOR2 SLC22A4 SLC22A5 SLC24A3 SLC24A4 SLC24A5 SLC66A3 SLC7A14 SMDT1 SMG5 SMG7 SMOX SMPD4 SMUG1 SMYD4 SMYD5 SNX16 SNX20 SNX21 SOBP SOWAHA SOWAHB SOWAHC SOWAHD SOX10 SOX8 SOX9 SPACA3 SPACA5 SPACA5B SPAG7 SPG11 SPIRE1 SPIRE2 SPOCD1 SPRY1 SPRY2 SPRY3 SPRY4 SPSB3 SPTY2D1 SREK1IP1 SRRD SSBP1 ST6GAL1 ST6GAL2 ST6GALNAC3 ST6GALNAC4 ST6GALNAC5 ST6GALNAC6 STAC STAC2 STAC3 STK11IP STX17 SUFU SUGCT SUGP1 SUGP2 SULT1A1 SULT1A2 SULT1A3 SULT1A4 SULT1B1 SULT1C2 SULT1C3 SULT1E1 SULT2A1 SULT2B1 SULT4A1 SULT6B1 SUMF1 SUMF2 SUPT20H SV2A SV2B SV2C TACC1 TACC2 TACC3 TADA1 TADA3 TAF15 TARBP2 TBC1D19 TBC1D31 TBX19 TBXT TCF15 TCF20 TCF21 TCF23 TCF24 TDRD1 TDRD5 TDRD6 TDRD7 TDRKH TEC TEKT3 TEKT5 TET1 TET2 TET3 TEX10 TEX9 TFAM TGFB1 TGFB2 TGFB3 THBS1 THBS2 THBS3 THBS4 THEM6 TIMMDC1 TJAP1 TK2 TLCD3A TLCD3B TLR1 TLR2 TLR6 TMA16 TMED6 TMEM170A TMEM170B TMEM177 TMEM179 TMEM18 TMEM181 TMEM192 TMEM214 TMEM242 TMEM35A TMEM43 TMEM63A TMEM63B TMEM63C TMEM70 TMEM86A TMEM86B TMEM8B TMTC3 TNC TNN TNR TNRC18 TNRC6A TNRC6B TNRC6C TNXB TP53INP1 TP53INP2 TPGS2 TPR TRAF1 TRAF2 TRAF3 TRAF5 TRIAP1 TRIM45 TRIR TSGA10 TSPAN6 TSPAN7 TTLL3 TTLL8 TTPA TTPAL TXK TYK2 TYSND1 UBAP2 UBAP2L UBIAD1 UBL4A UBL4B UBLCP1 UBTD1 UBTD2 UQCR10 UQCRH UQCRHL USF1 USF2 USH1C USH1G USHBP1 USP53 USP54 UST UVRAG UXT VGLL2 VGLL3 VIRMA VNN1 VPS26C WAC WASHC1 WDPCP WDR90 WFS1 WHRN WSCD1 WSCD2 WTAP XTBD1 YLPM1 ZC3H18 ZCCHC10 ZFAND4 ZFYVE19 ZFYVE26 ZMYM1 ZMYM2 ZMYM3 ZMYM4 ZMYM5 ZMYM6 ZMYND8 ZNF146 ZNF260 ZNF292 ZNF316 ZNF318 ZNF410 ZNF488 ZNF597 ZNF654 ZNF768 ZNF800 ZNF821 ZNHIT3 ZRSR2 ZZZ3
Column: 427_2015_508_MOESM2_ESM.xlsx-1_158_Hs_genes_w_Mm_hmlgs-Ensembl_Gene_ID
Caption: genes and 968 fly genes (gene set #3 in Table 1 and Supplementary Table **S2**)  (XLSX 71 kb)

Paper: PMC4568025 (part 3 of 4)
